Paper: PMC6160699 (part 2 of 3)
Source: Rummagene, which extracts columns of genes from supplementary tables. Genes are given as human symbols even where the study used another organism, and not in the table's order.

Column: MGG3-6-739-s003.xlsx-Step3_Compare_for_sharedVariant-Gene
Caption: 420 (one X‐linked and 419 autosomal) variants in common were obtained (Supporting Information Table **S2**)  Click here for additional data file
Genes (911): A2M, AARS1, ABCA1, ABCD3, ABHD12, ABHD5, ACACA, ACADL, ACADS, ACADSB, ACHE, ACSL6, ACTG1, ACTG2, ADA, ADAM9, ADAMTS10, ADAMTS13, ADAMTS17, ADAMTS2, ADAMTSL2, ADAMTSL4, ADAP2, ADCY1, ADCY10, ADD3, ADGRA3, ADRB2, AFP, AGBL1, AGPAT2, AGPS, AGTR1, AGXT, AHI1, AK1, AK2, AKAP10, AKR1C2, ALB, ALDH18A1, ALDOB, ALG1, ALG11, ALG6, ALMS1, ALOX12B, ALOX5AP, ALS2, AMBN, AMH, AMPD3, ANK1, ANK2, ANK3, ANKLE2, ANKRD26, ANKS6, ANO5, ANXA5, AP3B1, AP4E1, APCS, APOA2, APOB, APOL2, APOL4, APTX, AQP7, AR, ARHGAP26, ARHGEF10, ARID3B, ARL13B, ARNT2, ARSA, ARVCF, ASB10, ASCL1, ASL, ASNS, ASPM, ASPN, ASPNAT, ATG16L1, ATN1, ATP2C1, ATP5F1A, ATP6V0A4, ATP6V1B1, ATXN1, ATXN3, ATXN7, AVPR1A, AXIN2, B3GAT3, B3GNT2, B4GAT1, BAG3, BANK1, BAP1, BAX, BBS9, BCR, BEAN1, BFSP2, BHLHA9, BLM, BLVRA, BMPR1A, BMS1, BOLA3, BRAT1, BRCA1, BRF1, BSND, C17orf107, C19orf12, C5, C6, CACNA1A, CACNA1B, CACNA1C, CACNA1H, CACNB2, CAD, CALM1, CARD14, CATSPER1, CAVIN1, CBX2, CC2D1A, CC2D2A, CCDC28B, CCDC40, CCDC78, CCR5, CD207, CD244, CD36, CD44, CDAN1, CDH13, CDH15, CDH23, CDH3, CDK5RAP2, CDKN2A, CDON, CEBPA, CENPF, CENPP, CEP20, CEP290, CES1, CFAP298, CFB, CFD, CFH, CFHR4, CFHR5, CFTR, CHAMP1, CHD1L, CHD7, CHEK2, CHN1, CHRNA7, CHRNB2, CHSY1, CISD2, CLCN2, CLDN23, CLMP, CLTCL1, CMPK1, CNTN3, CNTN5, COL10A1, COL13A1, COL18A1, COL27A1, COL2A1, COL4A1, COL4A4, COL4A5, COL5A1, COL5A2, COL6A3, COL7A1, COL8A2, COL9A1, COL9A3, COLQ, COMP, COQ7, CORIN, CORO1A, CPLANE1, CPN1, CR1, CRB2, CRBN, CREBBP, CRLF1, CRYBB2, CSF1R, CST3, CTDSP2, CTLA4, CTSB, CTSF, CUBN, CUL7, CWF19L1, CYP21A2, CYP26B1, CYP2A6, CYP2B6, CYP2D6, DARS1, DAZL, DCLRE1C, DCXR, DDHD1, DDOST, DDR2, DDX11, DEAF1, DEPDC5, DHCR24, DHCR7, DHFR, DIAPH2, DIP2B, DISC1, DKC1, DLAT, DLEC1, DMPK, DMRT1, DNAAF1, DNAH11, DNAH5, DNAH9, DNAI1, DNAJB2, DNMT1, DNMT3A, DOCK6, DPM2, DPY19L2, DRC1, DRD4, DSC3, DSPP, DSTYK, DTNA, DUOXA1, DUOXA2, DVL1, DYNC2H1, DYNC2I2, DYRK1A, EDNRA, EEF1A2, EFHC1, EHMT1, EIF4A3, EIF4G1, ELP4, ENAM, EPB41, EPCAM, EPG5, EPHA2, EPHB2, EPRS1, EPS8, ERCC1, ERF, ESCO2, ESPN, EXOSC8, F11, F13B, F5, FAH, FAM111B, FAM193B, FAM50A, FANCA, FANCC, FANCD2, FASN, FAT4, FBN1, FBXL4, FBXW7, FCGR1A, FCGR3A, FCGR3B, FDFT1, FERMT1, FERMT3, FFAR4, FGFR2, FGFR3, FGFR4, FIG4, FKBP10, FKBP14, FKBP6, FLG, FLII, FLNC, FLT4, FMN2, FOXG1, FOXP1, FOXP2, FRAS1, FREM1, FREM2, FSCN2, FUT1, FUT3, FUT6, FUZ, FZD6, FZD9, GAA, GABRG2, GALC, GATA3, GATA6, GBA1, GBA2, GCDH, GCK, GCLC, GCM2, GCNT2, GCSAM, GFI1, GFI1B, GGT1, GGTLC2, GHRHR, GIGYF2, GJA5, GJB2, GLDC, GLIS2, GLIS3, GLUD1, GLYAT, GNAI3, GNAQ, GNAS, GOLGA5, GOLGA6D, GP6, GPI, GRHL2, GRHL3, GRID2, GRIN1, GRM1, GRM6, GSN, GSR, GUSB, GYPB, GYS1, GYS2, H6PD, HACD1, HBG2, HEPACAM, HERC2, HFM1, HGSNAT, HK1, HLA-A, HLA-B, HLA-C, HLA-DQA1, HLA-DQB1, HLA-DRB1, HLA-DRB5, HMCN1, HMMR, HNF1A, HNMT, HOGA1, HPS3, HPS4, HPS6, HR, HS6ST1, HSD17B4, HSPB1, HSPD1, HSPG2, HTT, HYCC1, HYDIN, IBA57, ICAM1, IER3IP1, IFIH1, IFRD1, IFT122, IFT140, IFT172, IFT54, IGHMBP2, IGSF10, IGSF3, IL17RA, IL1B, IL23R, IL4R, IMPG1, INPPL1, INSR, IRF4, IRS1, IRS2, ITGA2, ITGA7, ITGA8, ITGAM, ITGB2, ITGB4, JAG1, JPH3, KALRN, KCNA1, KCNC3, KCND3, KCNH1, KCNH2, KCNQ1, KCNQ2, KCTD1, KCTD7, KDM1A, KIAA0319, KIAA1549, KIF14, KIF1A, KIF21A, KIF5C, KIR3DL1, KIT, KIZ, KLF11, KMT2A, KNG1, KRT10, KRT18, KRT2, KRT4, KRT6A, KRT6B, KRT6C, KRT75, KRT8, KYNU, LAMA1, LAMB1, LAMC2, LAMC3, LARGE1, LARP7, LARS1, LAT2, LBR, LEP, LHX1, LIAT1, LIG4, LIMK1, LIPE, LMAN1, LONP1, LPA, LPAR6, LRAT, LRP5, LRP8, LRPAP1, LRPPRC, LRRC8A, LRRK2, LTBP3, LTBP4, LZTS1, MAF, MAGI1, MAML2, MAP3K1, MAP4K2, MAPK8IP1, MARS2, MCM4, MCM6, MDGA2, MECOM, MED17, MED23, MEF2A, MEF2C, MEFV, MEGF8, MFHAS1, MFRP, MFSD8, MINDY4, MIP, MIPEP, MLH1, MLH3, MLPH, MLYCD, MMP20, MMP8, MNT, MPDZ, MPL, MRAP, MRPS16, MRTFA, MSH2, MSH3, MSH6, MSR1, MTCH1, MTFMT, MTMR10, MTPAP, MTR, MUC15, MUC5B, MVP, MYH6, MYH8, MYL3, MYLK, MYO15A, MYO1E, MYO5B, MYO6, MYO9B, NBPF10, NBPF11, NBPF12, NBPF20, NCF1, NCR3, NDUFA11, NDUFA9, NDUFB3, NDUFS2, NDUFV1, NDUFV2, NEB, NECTIN1, NEK9, NID2, NIN, NIPA2, NLGN1, NLGN3, NLRP1, NNT, NODAL, NOL8, NOMO1, NOTCH1, NOTCH2, NPHP4, NPHS1, NQO2, NR3C2, NRG1, NRXN1, NRXN2, NSD1, NT5E, NUMA1, NUP155, NUP62, OAS1, OBSL1, OCA2, ODAD3, OGN, OPA1, OPTN, OSMR, OTOA, OTOGL, OXCT1, P2RX2, P3H1, P3H2, PACRG, PAH, PANK2, PAPSS2, PAX3, PAX4, PAX6, PCCB, PCDH15, PCM1, PCNT, PCNX4, PCSK9, PDE11A, PDE4D, PDE6B, PDGFB, PDHX, PDLIM4, PDX1, PET100, PEX7, PHC1, PHOX2B, PI4KA, PIEZO1, PIEZO2, PIGA, PIGN, PIK3CD, PKD1, PKD2, PKHD1, PKLR, PLA2G4A, PLA2G7, PLAT, PLEC, PLEKHG4, PLK4, PLOD3, PLPPR2, PNPLA6, PNPT1, POC1B, POFUT1, POLE, POLH, POLR1C, POLR3B, POMGNT2, POU3F4, POU6F2, PPARGC1B, PPIB, PPM1B, PPP1R3B, PPP2R1B, PPP2R2B, PRDM16, PRDM8, PRKACG, PRKCA, PRKDC, PRKG1, PRKN, PRNP, PROM1, PRPF31, PRSS1, PSPH, PTCH2, PTEN, PTPN12, PTPN14, PTPRQ, PURA, PYCR2, RAB23, RAD21, RAD51C, RAI1, RANBP2, RARA, RB1, RBFOX3, RBM10, RBM20, RBMX, RBP3, RBPJ, RELN, RET, RETN, RFX6, RGS9, RHBDF2, RIN2, RIPOR2, RLBP1, RNF213, ROR2, RP1L1, RPL26, RPS29, RPSA, RSPH14, RTTN, RUBCN, RUNX1, RXRA, RXYLT1, RYR1, RYR3, SACK1G, SANBR, SBF2, SCN2A, SCN4B, SCN8A, SCNN1A, SCYL1, SDHA, SEC14L3, SEC23B, SEC24D, SELE, SELENON, SEMA4A, SEMA7A, SEPSECS, SERPINA3, SERPINB6, SERPING1, SETD5, SETX, SEZ6L2, SF3B4, SFTPA1, SGCB, SGSH, SGSM2, SH2B1, SHANK1, SHANK2, SHANK3, SHH, SHROOM4, SIAE, SIGMAR1, SIPA1L2, SKI, SLC11A1, SLC12A1, SLC14A1, SLC17A5, SLC19A3, SLC1A2, SLC20A2, SLC26A1, SLC26A3, SLC35G5, SLC36A2, SLC3A1, SLC47A2, SLC4A1, SLC4A11, SLC4A4, SLC5A10, SLC67A1, SLC6A19, SLC7A14, SLITRK6, SMAD7, SMARCA2, SMCHD1, SMPD1, SMYD4, SNRNP200, SNX33, SORD, SORL1, SORT1, SOS2, SOX17, SOX7, SPEG, SPG11, SPINK5, SPN, SPPL2C, SPTAN1, SPTB, SPTBN2, SSTR5, STAC3, STAG3, STAT4, STK11, STT3A, STXBP2, SUOX, SURF1, SYCP3, SYNE1, SYNE2, TAF4B, TBC1D24, TBP, TBX4, TBX6, TCF3, TCTN3, TERT, TET2, TFE3, TFR2, TG, TGDS, TGM5, THOC6, TJP2, TK2, TLL1, TLR1, TLR5, TMC1, TMC6, TMEM127, TMLHE, TNC, TNXB, TOP3B, TPCN2, TPM2, TPRN, TRDN, TREH, TRIM37, TRIOBP, TRPM4, TRPM6, TRPV3, TRPV4, TSC1, TSEN2, TSEN34, TSHZ1, TSPEAR, TTC7A, TTN, TUBB, TUBB2A, TUBB2B, TUBG1, TUBGCP6, TUSC3, TYK2, TYRP1, UMPS, UNC13A, UNC93B1, USB1, USH2A, USP34, USP8, VARS1, VCAN, VCL, VCX, VHL, VPS11, VPS35, VPS37A, VPS54, VRK1, VSIG2, VWF, WDR62, WDR72, WFS1, WIPF1, WNK1, WNK4, WNT10A, WWC1, WWOX, XPC, XPR1, ZDHHC15, ZDHHC19, ZFHX3, ZFHX4, ZFP57, ZFYVE26, ZIC2, ZMYND10, ZNF141, ZNF276, ZNF335, ZNF423, ZNF469

Column: MGG3-6-739-s003.xlsx-Step4_Shared_variants_hemi_homo-Gene
Caption: 420 (one X‐linked and 419 autosomal) variants in common were obtained (Supporting Information Table **S2**)  Click here for additional data file
Genes (108): A2M, ADAMTS17, ADAMTS2, AGBL1, AK2, ALG1, ANXA5, AP3B1, AQP7, ASL, ASNS, ATN1, ATP6V0A4, ATXN3, B3GAT3, BCR, BLM, CACNA1B, CACNA1H, CACNB2, CATSPER1, CFTR, CHRNA7, CRYBB2, CTDSP2, CYP21A2, CYP2D6, DDX11, DHFR, DNAH5, DPM2, DYNC2I2, ESPN, FANCD2, FCGR1A, FCGR3A, FLG, FRAS1, FUT3, FZD9, GFI1, GGT1, GJB2, GNAQ, HERC2, HLA-A, HLA-B, HLA-C, HLA-DQA1, HLA-DQB1, HLA-DRB1, HLA-DRB5, HSPB1, HYDIN, IGSF3, ITGA7, JPH3, KCTD7, KRT18, KRT2, KRT6A, KRT6B, KRT6C, LHX1, MAGI1, MECOM, MIP, MUC5B, MYO5B, NBPF10, NBPF11, NBPF12, NCF1, NDUFS2, NECTIN1, NNT, NOTCH2, OTOA, PANK2, PAX6, PDE4D, PI4KA, PIGA, PLA2G4A, POLE, PRKG1, PRSS1, RLBP1, RP1L1, SDHA, SETX, SEZ6L2, SFTPA1, SLC12A1, SLC35G5, SLC4A11, SNRNP200, SORD, SOX7, STAC3, STAG3, TBP, THOC6, TMEM127, TRIOBP, TUBB2B, VWF, WDR62

Column: MGG3-6-739-s003.xlsx-Step5_1_Heterovariant_selection-Gene
Caption: 420 (one X‐linked and 419 autosomal) variants in common were obtained (Supporting Information Table **S2**)  Click here for additional data file
Genes (107): A2M, ADAMTS17, ADAMTS2, AGBL1, AK2, ALG1, ANXA5, AP3B1, AQP7, ASL, ASNS, ATN1, ATP6V0A4, ATXN3, B3GAT3, BCR, BLM, CACNA1B, CACNA1H, CACNB2, CATSPER1, CFTR, CHRNA7, CRYBB2, CTDSP2, CYP21A2, CYP2D6, DDX11, DHFR, DNAH5, DPM2, DYNC2I2, ESPN, FANCD2, FCGR1A, FCGR3A, FLG, FRAS1, FUT3, FZD9, GFI1, GGT1, GJB2, GNAQ, HERC2, HLA-A, HLA-B, HLA-C, HLA-DQA1, HLA-DQB1, HLA-DRB1, HLA-DRB5, HSPB1, HYDIN, IGSF3, ITGA7, JPH3, KCTD7, KRT18, KRT2, KRT6A, KRT6B, KRT6C, LHX1, MAGI1, MECOM, MIP, MUC5B, MYO5B, NBPF10, NBPF11, NBPF12, NCF1, NDUFS2, NECTIN1, NNT, NOTCH2, OTOA, PANK2, PAX6, PDE4D, PI4KA, PLA2G4A, POLE, PRKG1, PRSS1, RLBP1, RP1L1, SDHA, SETX, SEZ6L2, SFTPA1, SLC12A1, SLC35G5, SLC4A11, SNRNP200, SORD, SOX7, STAC3, STAG3, TBP, THOC6, TMEM127, TRIOBP, TUBB2B, VWF, WDR62

Column: MGG3-6-739-s003.xlsx-Step5_2CompoundHeteroFiltering-Gene
Caption: 420 (one X‐linked and 419 autosomal) variants in common were obtained (Supporting Information Table **S2**)  Click here for additional data file
Genes (28): AK2, AQP7, ASNS, B3GAT3, BCR, CTDSP2, FANCD2, FLG, GGT1, GNAQ, HERC2, HLA-A, HLA-B, HLA-DRB1, HLA-DRB5, HYDIN, IGSF3, KRT18, KRT2, KRT6A, MUC5B, MYO5B, NBPF10, NNT, OTOA, PRSS1, SLC4A11, SORD

Column: MGG3-6-739-s002.xlsx-F1-Proband_s_father-Unnamed_8
Caption: individuals, that is, proband (IV:4) and his maternal cousin (IV:2), respectively (Supporting Information Table **S1**)  Click here for additional data file
Genes (2482): A2M, A2ML1, A4GALT, AAAS, AAGAB, AARS1, AARS2, ABAT, ABCA1, ABCA12, ABCA3, ABCA4, ABCB1, ABCB11, ABCB4, ABCB6, ABCC1, ABCC11, ABCC2, ABCC6, ABCC8, ABCC9, ABCD1, ABCD3, ABCG2, ABCG8, ABHD12, ABL1, ABO, ACACA, ACAD9, ACADL, ACADM, ACADS, ACADSB, ACADVL, ACAN, ACAT2, ACBD5, ACE, ACHE, ACO2, ACOX1, ACP2, ACP3, ACP6, ACR, ACSF3, ACSM3, ACTA1, ACTG1, ACTG2, ACTN1, ACTN2, ACTN3, ACTN4, ACVR1, ACVR1B, ADA, ADA2, ADAM10, ADAM17, ADAMTS10, ADAMTS13, ADAMTS17, ADAMTS18, ADAMTS2, ADAMTSL2, ADAMTSL4, ADAP2, ADAR, ADAT3, ADCY1, ADCY10, ADCY5, ADCY6, ADD1, ADGRA3, ADGRG1, ADGRV1, ADH1B, ADH1C, ADNP, ADRA2B, ADRA2C, ADRB1, ADRB2, AFF2, AFG3L2, AFP, AGA, AGBL1, AGL, AGPAT2, AGRN, AGT, AGTR1, AHCY, AHDC1, AHI1, AICDA, AIP, AIPL1, AK1, AKAP3, AKAP9, AKR1C2, AKR1C4, AKR1D1, AKT1, ALAD, ALB, ALDH18A1, ALDH2, ALDH3A2, ALDH4A1, ALDH6A1, ALDH7A1, ALG1, ALG12, ALG6, ALG9, ALK, ALMS1, ALOX5, ALOX5AP, ALOXE3, ALPK3, ALPL, ALS2, ALX3, ALX4, AMACR, AMBN, AMH, AMN, AMPD2, AMPD3, AMT, ANK1, ANK2, ANK3, ANKK1, ANKRD11, ANKRD26, ANKS6, ANLN, ANO10, ANO3, ANO5, ANTXR1, ANTXR2, ANXA5, AP2S1, AP4B1, AP4E1, AP4M1, APBB2, APC, APCDD1, APCS, APIP, APOA5, APOB, APOC3, APOL1, APOL2, APOL4, APTX, AQP2, AQP3, AQP7, AR, ARFGEF2, ARHGAP26, ARHGAP31, ARHGEF10, ARHGEF15, ARID1B, ARMC5, ARNT2, ARSA, ARSI, ARSL, ARVCF, ASAH1, ASCL1, ASL, ASNS, ASPH, ASPM, ASPN, ASPNAT, ASPSCR1, ASXL1, ASXL3, ATF6, ATIC, ATL1, ATM, ATN1, ATP10A, ATP13A2, ATP13A4, ATP1A3, ATP2A1, ATP2B2, ATP2B3, ATP2B4, ATP2C1, ATP5F1A, ATP6AP1, ATP6V0A2, ATP6V0A4, ATP6V1B1, ATP7A, ATP7B, ATP8A2, ATP8B1, ATR, ATXN1, ATXN2, ATXN3, ATXN7, AURKA, AURKC, AVPR1A, AVPR2, AXIN2, B3GALNT2, B3GAT3, B3GLCT, B4GALT1, B4GALT7, B4GAT1, B9D1, B9D2, BAAT, BAG3, BANK1, BARD1, BAX, BAZ1B, BBS1, BBS12, BBS2, BBS4, BBS5, BBS7, BBS9, BCAM, BCKDHA, BCKDK, BCL11B, BCL6, BCL9, BCO1, BCOR, BCR, BCS1L, BDNF, BEST1, BFSP1, BFSP2, BHLHA9, BHLHE40, BHLHE41, BICC1, BLK, BLM, BLNK, BLVRA, BMERB1, BMP2, BMPER, BMPR1A, BMS1, BOLA3, BRAT1, BRCA2, BRIP1, BRWD3, BSG, BSN, BSND, BTD, BTNL2, C17orf107, C17orf78, C19orf12, C1QA, C1QB, C1QC, C1R, C1S, C3, C5, C6, C7, C8A, C8B, C9, C9orf72, CA2, CA5A, CA8, CABP2, CACNA1A, CACNA1B, CACNA1C, CACNA1D, CACNA1F, CACNA1H, CACNA1S, CACNA2D4, CACNB2, CACNB4, CAD, CALCR, CALD1, CALM1, CALR3, CAMTA1, CANT1, CAPN10, CARD11, CARD14, CARS2, CARTPT, CASP10, CASP12, CASP8, CASQ2, CASR, CAST, CAT, CATSPER1, CAVIN1, CBS, CBX2, CC2D1A, CC2D2A, CCDC22, CCDC33, CCDC39, CCDC40, CCDC50, CCDC78, CCDC8, CCDC88C, CCL3, CCL5, CCM2, CCN6, CCND1, CCNQ, CCT5, CD151, CD19, CD207, CD244, CD27, CD2AP, CD3G, CD4, CD40, CD44, CD79B, CD82, CD96, CDC6, CDH1, CDH13, CDH15, CDH23, CDH3, CDHR2, CDIN1, CDK5RAP2, CDKAL1, CDKN1B, CDKN2A, CDON, CDSN, CDT1, CEL, CENPF, CENPP, CEP120, CEP135, CEP152, CEP164, CEP19, CEP20, CEP290, CEP41, CEP43, CEP57, CEP63, CEP83, CERKL, CERS3, CES1, CETP, CFAP298, CFAP410, CFAP53, CFB, CFD, CFI, CFL2, CFTR, CHAMP1, CHAT, CHCHD10, CHCHD2, CHD1L, CHD2, CHD7, CHD8, CHI3L1, CHIT1, CHMP1A, CHMP2B, CHMP4B, CHN1, CHRNA1, CHRNA2, CHRNA3, CHRNA4, CHRNA5, CHRNA7, CHRNB1, CHRNB2, CHRND, CHSY1, CHUK, CIB2, CIDEC, CIITA, CILP, CKAP2L, CLCN1, CLCN2, CLCN7, CLCNKA, CLCNKB, CLDN1, CLDN19, CLDN4, CLEC7A, CLIC5, CLMP, CLTCL1, CLU, CMPK1, CNGA1, CNGA3, CNGB1, CNGB3, CNKSR3, CNNM2, CNOT9, CNTN1, CNTN2, CNTN3, CNTN5, CNTNAP1, CNTNAP2, COASY, COG1, COG4, COG5, COG6, COG8, COL10A1, COL11A1, COL11A2, COL12A1, COL13A1, COL17A1, COL18A1, COL1A1, COL1A2, COL25A1, COL27A1, COL2A1, COL3A1, COL4A1, COL4A2, COL4A3, COL4A4, COL4A6, COL5A1, COL5A2, COL6A1, COL6A2, COL6A3, COL7A1, COL8A2, COL9A2, COL9A3, COLEC11, COLEC12, COLQ, COMP, COMT, COPA, COPRS, COQ2, COQ4, COQ6, COQ7, COQ8A, COQ8B, CORIN, CORO1A, COX10, COX4I2, CP, CPA1, CPAP, CPN1, CPOX, CPS1, CPT1A, CPT2, CR1, CRAT, CRB1, CRB2, CRBN, CRELD1, CRIPTO, CRLF1, CRPPA, CRTAP, CRTC1, CRYAA, CRYAB, CRYBA4, CRYBB2, CRYBB3, CRYGB, CRYGC, CRYGD, CSAD, CSF1R, CSF2RB, CSN3, CST3, CTC1, CTDP1, CTDSP2, CTHRC1, CTLA4, CTNNA3, CTNS, CTSA, CTSB, CTSC, CTSD, CTSF, CTSK, CUBN, CUL3, CUL7, CWF19L1, CX3CR1, CXCR1, CYB5R3, CYBA, CYC1, CYFIP1, CYP11B1, CYP11B2, CYP17A1, CYP19A1, CYP1B1, CYP21A2, CYP24A1, CYP26B1, CYP2A6, CYP2B6, CYP2C18, CYP2C19, CYP2C8, CYP2D6, CYP3A5, CYP4V2, D2HGDH, DAG1, DAGLA, DARS1, DAZL, DBH, DBT, DCAF17, DCC, DCDC2, DCHS1, DCLRE1C, DCPS, DDB2, DDC, DDHD1, DDOST, DDR2, DDX11, DDX52, DDX53, DDX59, DEPDC5, DES, DFFB, DGKD, DGKE, DHCR24, DHCR7, DHDDS, DHODH, DHRS11, DHTKD1, DIABLO, DIAPH1, DIAPH3, DICER1, DIP2B, DISC1, DKC1, DLAT, DLC1, DLD, DLEC1, DLG1, DLG4, DLL3, DLX3, DMD, DMGDH, DMP1, DMRT1, DMTF1, DMXL2, DNA2, DNAAF1, DNAAF11, DNAAF19, DNAAF3, DNAAF4, DNAAF5, DNAH11, DNAH5, DNAH9, DNAI2, DNAJB2, DNAJC13, DNAJC6, DNAL4, DNASE1, DNASE1L3, DNM1, DNM2, DNMT1, DNMT3A, DNMT3B, DOCK2, DOCK6, DOCK8, DOK7, DPAGT1, DPH1, DPM2, DPP3, DPP6, DPY19L2, DPYD, DPYS, DPYSL5, DRC1, DRC2, DRD2, DRD3, DRD4, DRD5, DSC2, DSC3, DSE, DSG4, DSP, DSPP, DST, DSTYK, DTHD1, DTNBP1, DUOX2, DUOXA2, DUSP6, DVL1, DYNC2H1, DYNC2I1, DYNC2I2, DYSF, EARS2, EBP, ECE1, ECEL1, ECHS1, EDAR, EDARADD, EDN1, EDNRA, EDNRB, EEF1A2, EEF2, EEF2KMT, EFEMP2, EFHC1, EGF, EGFR, EGR2, EHHADH, EIF2AK3, EIF2AK4, EIF2B3, EIF4G1, ELAC2, ELAVL4, ELP1, ELP4, EMC1, EMG1, EN2, ENG, ENO3, ENPP1, EOGT, EP300, EPAS1, EPCAM, EPG5, EPHB2, EPHX1, EPM2A, EPRS1, EPX, ERAP1, ERBB2, ERCC1, ERCC2, ERCC6, ERCC6L2, ERCC8, ERF, ERMARD, ESCO2, ESPN, ESR1, ESRRB, ETFDH, EVC, EVC2, EXOSC3, EXOSC8, EXPH5, EXT1, EXT2, EYA1, EYA4, EYS, F10, F11, F12, F13A1, F13B, F2, F5, FA2H, FAAH, FAH, FAM110A, FAM111A, FAM111B, FAM161A, FAM193B, FAM20A, FAM20C, FAN1, FANCA, FANCC, FANCD2, FANCE, FANCG, FANCI, FARS2, FAS, FASN, FAT4, FBF1, FBLN1, FBLN5, FBN1, FBN2, FBP1, FBP2, FBXL4, FBXO17, FBXO38, FBXO7, FCGR2A, FCGR3A, FCGR3B, FDFT1, FECH, FERMT1, FERMT3, FFAR4, FGA, FGD4, FGF20, FGF9, FGFR2, FGFR3, FGFR4, FGG, FH, FIG4, FIGLA, FIGN, FIP1L1, FKBP6, FKTN, FLCN, FLG, FLII, FLNB, FLNC, FLRT1, FLT3, FLT4, FLVCR1, FLVCR2, FMN2, FMO3, FMO5, FN1, FOXE1, FOXE3, FOXI1, FOXP1, FOXRED1, FRAS1, FREM1, FREM2, FSCN2, FSHR, FTCD, FTL, FUCA1, FUS, FUT1, FUT2, FUT3, FUT6, FXN, FYCO1, FZD6, FZD9, FZR1, G6PC1, G6PC3, GAA, GABARAP, GABRA2, GABRA5, GABRA6, GABRB1, GABRD, GABRG2, GABRG3, GAD1, GAL, GALC, GALNS, GALNT12, GATA2, GATA3, GATA4, GATM, GBA2, GBE1, GCDH, GCGR, GCK, GCKR, GCLC, GCLM, GCNT2, GCSAM, GCSH, GDAP1, GDF5, GFAP, GFI1, GFM1, GFPT1, GGCX, GGNBP2, GGT1, GGTLC2, GH1, GHR, GHRHR, GHSR, GIGYF2, GIPR, GJA3, GJA5, GJB2, GJB3, GJB4, GLB1, GLCCI1, GLDC, GLI2, GLI3, GLIS2, GLIS3, GLRB, GLUD1, GLUL, GLYAT, GLYCTK, GM2A, GMPPB, GNAI2, GNAO1, GNAQ, GNAS, GNAT2, GNAZ, GNB1L, GNB3, GNB4, GNPTAB, GNRH1, GNS, GOLGA5, GORAB, GOSR2, GP1BA, GP6, GP9, GPC3, GPD2, GPIHBP1, GPR101, GPX1, GPX4, GRHL2, GRHL3, GRHPR, GRIA3, GRID2, GRIK2, GRIN2B, GRIP1, GRK1, GRK6, GRM1, GRM5, GRM6, GRN, GRXCR1, GRXCR2, GSDME, GSN, GSTZ1, GTPBP3, GUCA1B, GUCY1A1, GUCY2C, GUCY2D, GUSB, GYPA, GYPB, GYPC, GYS2, H6PD, HABP2, HACD1, HADH, HADHA, HADHB, HAL, HAPLN4, HAVCR1, HAX1, HBA2, HBB, HBEGF, HBG1, HCFC1, HCN4, HDAC4, HDAC8, HECA, HEPACAM, HERC2, HEXA, HEXB, HFE, HFM1, HGD, HGF, HGSNAT, HIBCH, HIRA, HK1, HLA-A, HLA-B, HLA-C, HLA-DOB, HLA-DPB1, HLA-DQA1, HLA-DQB1, HLA-DRB1, HLA-DRB5, HLA-G, HMBS, HMCN1, HMGA1, HMGA2, HMGCL, HMMR, HMX1, HNF1A, HNF1B, HNMT, HNRNPDL, HNRNPH1, HOGA1, HOXA1, HOXB1, HOXC13, HPD, HPGD, HPS1, HPS4, HPS5, HPS6, HPSE2, HRAS, HRG, HS1BP3, HS6ST1, HSD17B3, HSD17B4, HSD3B7, HSPB3, HSPD1, HSPG2, HTR2A, HTT, HUWE1, HYCC1, HYDIN, HYLS1, IARS2, IBA57, ICAM1, IDUA, IFIH1, IFITM3, IFITM5, IFNAR2, IFNG, IFNGR1, IFNGR2, IFNL3, IFT122, IFT140, IFT172, IFT43, IFT54, IGF1R, IGF2R, IGFALS, IGFBP7, IGHMBP2, IGLL1, IGSF1, IGSF10, IGSF3, IHH, IKBKB, IKZF1, IL10, IL10RA, IL10RB, IL11RA, IL13, IL17RA, IL17RC, IL17RD, IL1RAPL1, IL1RN, IL2, IL21, IL23R, IL2RA, IL31RA, IL4R, IL6R, IL7R, ILDR1, IMPDH1, IMPG1, IMPG2, INF2, ING1, INPP5F, INS, INSL3, INSR, IQCB1, IQSEC2, IRF3, IRF4, IRF5, IRF6, IRF7, IRGM, IRS1, IRS2, IRX5, ISCU, ISG15, ITGA2, ITGA2B, ITGA6, ITGA7, ITGA8, ITGAM, ITGB2, ITGB3, ITGB4, ITGB6, ITPKC, ITPR1, ITPR2, ITPR3, IYD, JAG1, JAK2, JAM3, JMJD8, JPH2, JPH3, JUP, KALRN, KANK1, KANK2, KANSL1, KAT6A, KATNB1, KBTBD13, KCNA1, KCNA2, KCNA5, KCNC3, KCND3, KCNE1, KCNH1, KCNH2, KCNH5, KCNJ1, KCNJ5, KCNJ6, KCNK18, KCNK3, KCNK9, KCNMA1, KCNMB1, KCNQ1, KCNQ2, KCNQ3, KCNT1, KCNV2, KCTD17, KCTD7, KDM5C, KDR, KERA, KHDC3L, KIAA0319, KIAA0586, KIAA1549, KIF14, KIF1B, KIF1C, KIF22, KIF4A, KIF5A, KIF7, KIFBP, KIR3DL1, KIRREL3, KISS1, KISS1R, KIZ, KL, KLF1, KLF11, KLHL10, KLHL3, KLHL40, KLK1, KLK4, KLKB1, KMT2D, KNG1, KNL1, KRAS, KRT1, KRT10, KRT12, KRT13, KRT14, KRT16, KRT18, KRT19, KRT2, KRT25, KRT3, KRT4, KRT5, KRT6A, KRT6B, KRT6C, KRT71, KRT74, KRT75, KRT8, KRT81, KRT83, KRT86, KRT9, KYNU, L2HGDH, LAMA1, LAMA2, LAMA3, LAMA4, LAMB1, LAMB3, LAMC1, LAMC2, LAMC3, LARGE1, LARS2, LAS1L, LBR, LCA5, LCT, LDB3, LDHA, LDHB, LDLR, LDLRAD2, LDLRAP1, LEFTY2, LEMD3, LEP, LEPR, LEPROT, LFNG, LGI1, LGR4, LHCGR, LHX3, LHX4, LIAT1, LIFR, LIG1, LINGO1, LINS1, LIPA, LIPC, LIPE, LIPF, LIPI, LIPN, LIPT1, LMBR1, LMF1, LMNB1, LMNB2, LMO1, LMO2, LMX1B, LONP1, LOXHD1, LOXL1, LPA, LPAR6, LPIN1, LPIN2, LPL, LPP, LRBA, LRIG1, LRIG2, LRIT3, LRP2, LRP4, LRP5, LRP6, LRP8, LRPAP1, LRPPRC, LRRC8A, LRRK2, LRSAM1, LSS, LTA, LTBP2, LTBP3, LTBP4, LYRM4, LZTS1, MAB21L2, MAF, MAG, MAGEL2, MAGI1, MAGI2, MAK, MAML2, MAN1B1, MAN2B1, MANBA, MAP2K2, MAP3K1, MAP3K8, MAP4K2, MAPT, MARVELD2, MASP1, MASP2, MASTL, MAT1A, MATN3, MAZ, MBD1, MBL2, MBP, MBTPS2, MC1R, MC3R, MCC, MCCC1, MCCC2, MCM4, MCM7, MCM8, MCM9, MCPH1, ME2, MECOM, MED17, MED9, MEF2A, MEF2C, MEFV, MEGF10, MEN1, MEOX2, MESP2, MET, MFAP5, MFHAS1, MFN2, MFRP, MGME1, MGP, MINDY4, MINPP1, MIP, MIPEP, MLF1, MLH1, MLH3, MLLT10, MLPH, MMADHC, MMP1, MMP14, MMP19, MMP2, MMP20, MMP21, MMP3, MMP8, MMP9, MMUT, MN1, MNT, MNX1, MOCS1, MOG, MOGS, MORC2, MPC1, MPDU1, MPDZ, MPI, MPL, MPP3, MR1, MRAP2, MRPS16, MRTFA, MS4A2, MSH2, MSH3, MSH6, MSR1, MSRA, MSX1, MSX2, MT2A, MTHFD1, MTHFR, MTMR10, MTMR2, MTMR9, MTO1, MTOR, MTPAP, MTR, MTRFR, MTRR, MTTP, MUC1, MUC15, MUC5AC, MUC5B, MUC7, MUSK, MUTYH, MVD, MVK, MVP, MXI1, MYBPC1, MYBPC3, MYC, MYH11, MYH14, MYH2, MYH3, MYH6, MYH7, MYH8, MYH9, MYLK, MYLK2, MYO15A, MYO18B, MYO19, MYO1E, MYO3A, MYO5A, MYO5B, MYO9B, MYOC, MYOT, MYPN, MYT1L, NAA10, NAA16, NAGA, NAGLU, NAGS, NALCN, NARS2, NAT2, NBAS, NBEAL2, NBN, NBPF10, NBPF11, NBPF12, NBPF20, NCF1, NCF4, NCOA4, NCR3, NDN, NDST1, NDUFA10, NDUFA11, NDUFA2, NDUFAF2, NDUFAF4, NDUFAF6, NDUFB9, NDUFS1, NDUFS2, NDUFS4, NDUFV2, NEB, NECTIN1, NEFH, NEFL, NEK1, NEK2, NEK8, NEK9, NEUROD1, NEUROG3, NF1, NF2, NFKB1, NFKB2, NFKBIA, NFKBIL1, NFU1, NGF, NHEJ1, NHS, NID2, NIN, NINJ1, NIPA1, NIPA2, NIPAL4, NIPBL, NKX3-2, NLGN1, NLGN4X, NLRC4, NLRP1, NLRP3, NLRP7, NME1, NME8, NNT, NOBOX, NODAL, NOL3, NOL8, NOMO1, NOP16, NOS2, NOS3, NOTCH1, NOTCH2, NOTCH3, NPAP1, NPC1, NPC1L1, NPHP3, NPHP4, NPHS1, NPHS2, NPR3, NPSR1, NQO1, NQO2, NR0B1, NR2E3, NR3C2, NR4A3, NRCAM, NRG1, NRROS, NRXN1, NRXN2, NRXN3, NSD1, NSDHL, NSUN2, NT5C2, NT5C3A, NT5M, NTAN1, NTNG1, NTRK1, NUBPL, NUMA1, NUP155, NUP214, NUP62, OAS1, OAT, OBSL1, OCA2, ODAD1, ODAD2, ODC1, OGN, OLR1, OPA1, OPA3, OPLAH, OPN1LW, OPTN, OR2J3, ORAI1, ORC1, ORC4, OTOA, OTOF, OTOG, OTOGL, OXTR, P2RX2, P2RX6, P2RY12, P3H1, P3H2, P4HB, PACS1, PADI4, PAFAH1B1, PAH, PALLD, PANK2, PAPOLG, PAPSS2, PAX1, PAX3, PAX5, PAX6, PAX7, PAX9, PAXIP1, PCARE, PCBD1, PCCB, PCDH15, PCK1, PCK2, PCLO, PCNT, PCNX4, PCSK9, PDCD1, PDCD2, PDCD6, PDE11A, PDE3A, PDE4D, PDE6B, PDE6C, PDE6G, PDE6H, PDE8B, PDGFRA, PDGFRL, PDHA1, PDHB, PDHX, PDLIM4, PDLIM7, PDP1, PDX1, PDXDC1, PDZD7, PEMT, PEPD, PER2, PET100, PEX1, PEX10, PEX16, PEX2, PEX5, PEX7, PFKL, PFKM, PGAP3, PGM1, PGM3, PGR, PHC1, PHEX, PHF11, PHGDH, PHIP, PHKG1, PHKG2, PHOX2B, PHYH, PHYKPL, PI4KA, PICALM, PIEZO1, PIEZO2, PIGL, PIGN, PIGO, PIK3CD, PIK3R1, PIK3R2, PIKFYVE, PINK1, PIP5K1C, PITX3, PKD1, PKD2, PKHD1, PKLR, PKP1, PKP2, PLA2G4A, PLA2G7, PLAT, PLAU, PLCB1, PLCB2, PLCB4, PLCD1, PLCE1, PLCG2, PLD3, PLEC, PLEKHA1, PLEKHG2, PLEKHG4, PLEKHG5, PLG, PLIN1, PLOD1, PLOD2, PLPPR2, PMP22, PMS2, PMVK, PNLIP, PNPLA1, PNPLA2, PNPLA6, PNPLA8, POC1A, POC1B, POF1B, POFUT1, POGZ, POLE, POLQ, POLR1A, POLR1C, POLR1D, POLR1G, POMC, POMGNT1, POMGNT2, POMT1, POMT2, PON1, PON2, PON3, POR, POU3F4, POU6F2, PPARGC1B, PPIB, PPM1B, PPP1R3A, PPP1R3B, PPP2R1A, PPP2R1B, PPP2R2B, PPT1, PQBP1, PRAG1, PRAME, PRCD, PRDM12, PRDM16, PRDM8, PRF1, PRG2, PRG4, PRICKLE1, PRICKLE2, PRIMPOL, PRKACA, PRKAG2, PRKAG3, PRKAR1A, PRKCA, PRKCD, PRKCG, PRKCH, PRKCSH, PRKD2, PRKDC, PRKG1, PRKN, PRNP, PRODH, PROM1, PROP1, PROS1, PROZ, PRPF4, PRPH2, PRRT2, PRSS1, PRSS12, PRSS56, PRX, PSAP, PSAT1, PSEN1, PSEN2, PSMA6, PSMB8, PSMC3IP, PTCH1, PTCH2, PTCHD1, PTEN, PTF1A, PTGER2, PTH1R, PTPN11, PTPN12, PTPN14, PTPN22, PTPRC, PTPRF, PTPRJ, PTPRO, PTPRQ, PTPRR, PTPRU, PTPRZ1, PUDP, PUS10, PXDN, PYCR1, QDPR, QPRT, RAB23, RAB29, RAB3GAP1, RAB3GAP2, RAD50, RAD51D, RAD54B, RAG1, RAI1, RANBP2, RAPGEF4, RAPSN, RARS1, RARS2, RASA2, RASSF1, RB1, RB1CC1, RBFOX1, RBFOX2, RBFOX3, RBM15, RBM20, RBMX, RBPJ, RCBTB1, RECQL4, REEP1, RELN, RET, RETREG1, RFT1, RFX5, RFX6, RGL4, RGR, RGS5, RGS9, RGS9BP, RHBDF2, RHCE, RHD, RHO, RIGI, RIMS1, RIN2, RIPK4, RIPOR2, RIT1, RMND1, RNASEL, RNF113A, RNF139, RNF212, RNF213, RNF216, RNF4, RNF6, ROBO2, ROBO3, ROGDI, ROM1, ROR2, ROS1, RP1, RP1L1, RPE65, RPGR, RPGRIP1, RPL10, RPL11, RPS26, RRM2B, RRN3, RSPH1, RSPH14, RSPH3, RSPH4A, RSPO4, RTEL1, RTN4IP1, RTTN, RUNX1, RUNX2, RXFP2, RXRA, RXRB, RXYLT1, RYR1, RYR2, RYR3, SACK1G, SACK1H, SACS, SAG, SALL1, SALL2, SALL4, SAMD9, SANBR, SAR1B, SARDH, SARS2, SASS6, SATB2, SBF1, SC5D, SCAMP5, SCARB1, SCARB2, SCARF2, SCN10A, SCN11A, SCN1A, SCN1B, SCN2A, SCN4A, SCN5A, SCN8A, SCN9A, SCNN1A, SCNN1B, SCNN1G, SCO2, SCYL1, SDC3, SDCCAG8, SDHA, SDHAF1, SDHB, SEC14L3, SEC23A, SEC23B, SEC24D, SEC63, SELE, SELENON, SELP, SEMA3A, SEMA3E, SEMA4A, SENP2, SEPSECS, SEPTIN12, SEPTIN9, SERAC1, SERPINA3, SERPINA6, SERPINB10, SERPINB2, SERPINB6, SERPINB7, SERPINC1, SERPIND1, SERPINF1, SERPINH1, SETBP1, SETD5, SETX, SEZ6L2, SF3B1, SFTPA1, SFTPA2, SFTPB, SFXN4, SGCA, SGCD, SGCG, SGO1, SGSH, SGSM2, SH2B3, SH3BP2, SH3GL1, SH3PXD2B, SH3TC2, SHANK1, SHANK3, SHROOM4, SI, SIGMAR1, SIK1, SIM1, SIMC1, SIPA1L2, SIX3, SIX5, SIX6, SKIC2, SLC10A2, SLC11A1, SLC11A2, SLC12A1, SLC12A3, SLC12A5, SLC12A6, SLC14A1, SLC16A1, SLC16A12, SLC17A3, SLC17A8, SLC17A9, SLC19A1, SLC19A2, SLC19A3, SLC1A1, SLC1A3, SLC1A4, SLC22A12, SLC22A4, SLC22A5, SLC24A1, SLC24A4, SLC24A5, SLC25A1, SLC25A12, SLC25A13, SLC25A19, SLC25A38, SLC25A4, SLC25A46, SLC26A2, SLC26A3, SLC26A8, SLC29A3, SLC2A2, SLC2A9, SLC30A2, SLC30A8, SLC34A2, SLC34A3, SLC35A1, SLC35C1, SLC35G5, SLC36A2, SLC37A4, SLC38A8, SLC39A13, SLC39A4, SLC39A5, SLC39A8, SLC40A1, SLC45A2, SLC46A1, SLC47A2, SLC49A4, SLC4A1, SLC4A11, SLC4A4, SLC51A, SLC52A1, SLC52A2, SLC52A3, SLC5A10, SLC5A11, SLC67A1, SLC6A19, SLC6A2, SLC6A20, SLC6A5, SLC7A14, SLC7A7, SLC7A8, SLC9A1, SLC9A6, SLC9A9, SLC9B1, SLCO1B1, SLCO1B3, SLCO2A1, SLITRK6, SLTM, SLX4, SMAD3, SMARCA4, SMARCAD1, SMARCE1, SMC1A, SMC3, SMCHD1, SMO, SMOC1, SMOC2, SMPD1, SMYD4, SNAP29, SNCB, SNIP1, SNRNP200, SNRPB, SNX22, SOAT1, SOAT2, SOBP, SOD3, SORD, SORL1, SORT1, SOX10, SOX17, SOX7, SOX9, SP110, SP7, SPAG1, SPARC, SPART, SPATA16, SPATA7, SPECC1L, SPEG, SPG11, SPG7, SPINK5, SPN, SPPL2C, SPRED1, SPRTN, SPTA1, SPTAN1, SPTB, SPTBN2, SPTLC2, SQSTM1, SRC, SRCAP, SRD5A2, SRGAP1, SRP72, SSTR5, SSX1, ST14, ST3GAL5, ST8SIA2, STAG3, STAR, STAT4, STH, STIL, STIM1, STING1, STOX1, STT3B, STX16, STX1A, STXBP2, SUCLA2, SUFU, SUGCT, SUMO4, SUOX, SURF1, SUSD3, SYN2, SYNE1, SYNE2, SYNE4, SYNGAP1, SYNRG, SYT14, SYT2, SZT2, TAB2, TACR3, TADA2A, TAF2, TAF4B, TAL1, TAP1, TAP2, TAPBP, TAS2R16, TAS2R38, TBC1D24, TBC1D4, TBP, TBX1, TBX15, TBX18, TBX19, TBX20, TBX5, TBX6, TBXA2R, TBXAS1, TBXT, TCAP, TCF12, TCF3, TCF4, TCIRG1, TCL1A, TCN2, TCOF1, TCTN2, TCTN3, TDRD7, TEAD1, TECPR2, TECTA, TEK, TENM3, TENM4, TERT, TEX11, TF, TFAP2A, TFAP2B, TFG, TG, TGFB1, TGFBI, TGFBR1, TGFBR2, TGIF1, TGM1, TGM5, TGM6, TH, THAP7, THBS2, THOC6, THPO, TICAM1, TIMM23B, TIMP3, TIRAP, TJP2, TK2, TLL1, TLR1, TLR2, TLR3, TLR5, TLR6, TM4SF20, TMC6, TMC8, TMEM127, TMEM165, TMEM191B, TMEM216, TMEM231, TMEM237, TMEM240, TMEM38B, TMEM43, TMEM67, TMIE, TMPRSS15, TMPRSS3, TMPRSS4, TMPRSS6, TNC, TNFRSF10B, TNFRSF11A, TNFRSF11B, TNFRSF13B, TNFRSF4, TNFSF11, TNFSF14, TNK2, TNNI2, TNNT1, TNNT2, TNNT3, TNPO3, TNXB, TOP3B, TOR1A, TP53, TP63, TP73, TPCN2, TPH2, TPI1, TPM1, TPMT, TPO, TPP1, TRAF3IP2, TRAPPC11, TRAPPC9, TRDN, TREH, TREX1, TRH, TRIM32, TRIM33, TRIOBP, TRIP11, TRMT5, TRMU, TRNT1, TRPA1, TRPC3, TRPM1, TRPM4, TRPM6, TRPM7, TRPS1, TRPV3, TRPV4, TSC1, TSEN34, TSHB, TSHR, TSPAN12, TSPAN7, TSPYL1, TTC19, TTC21B, TTC7A, TTI2, TTLL5, TTN, TTPA, TUB, TUBA1A, TUBA1B, TUBB1, TUBB2B, TUBB3, TUBB4A, TUBG1, TUBGCP5, TUBGCP6, TULP1, TUSC3, TXNRD2, TYK2, TYMP, UBB, UBE2B, UBQLN2, UCHL1, UFSP2, ULK3, UMPS, UNC13A, UNC13D, UNC45B, UNC93B1, UPB1, UQCC3, UROC1, USF1, USH1C, USH2A, USP31, USP34, USP35, USP48, USP8, USP9Y, UVSSA, VAMP1, VANGL1, VARS1, VARS2, VCAM1, VCAN, VCL, VCX, VDR, VEGFA, VEGFC, VIL1, VPS11, VPS13A, VPS13B, VPS13C, VPS33B, VPS35, VPS37A, VPS53, VRK1, VRK2, VSX1, VSX2, VWF, WASHC4, WDR11, WDR35, WDR48, WDR62, WDR72, WDR73, WDR81, WFS1, WHRN, WIPF1, WNK1, WNK4, WNT10B, WNT7A, WRAP53, WRN, WT1, WWC1, WWOX, XBP1, XDH, XIAP, XPA, XPC, XPNPEP2, XRCC4, YPEL1, ZBTB18, ZBTB42, ZDHHC19, ZFAT, ZFHX3, ZFHX4, ZFR, ZFYVE26, ZFYVE27, ZG16, ZIC2, ZMYND11, ZMYND15, ZNF141, ZNF276, ZNF280B, ZNF335, ZNF365, ZNF408, ZNF423, ZNF469, ZNF592, ZNF750, ZP1, ZSWIM6
